Paper: PMC11785663
Source: Rummagene, which extracts columns of genes from supplementary tables. Genes are given as human symbols even where the study used another organism, and not in the table's order.

Column: 10238_2024_Article_1546.nxml-Table_2-Target
Genes (6): BTLA, CD40LG, ICOS, TIGIT, TNFRSF18, TNFRSF4

Column: 10238_2024_Article_1546.nxml-Table_3-Target
Genes (11): CCL2, CCR2, CD40, CD47, CSF1R, ENTPD1, FLT3LG, IDO1, NT5E, STING1, TREM2
